Paper: PMC4501092
Gene lists read by software from the paper's tables and supplementary files (Rummagene). Names were converted to human gene symbols, whatever the organism studied; row order is not kept.

Column: 13059_2015_699_MOESM2_ESM.xlsx-Sheet1-Unnamed_0
Genes (210): ZMYM1, PPP4R3B, SMYD1, KAT7, PRMT6, ADNP, MBD1, ZBTB33, KDM5B, POGZ, KMT5C, PHF6, NSD2, KDM3B, PRDM13, SMARCB1, BRPF1, HDAC11, ATRX, PRDM10, EHMT1, KDM6B, ZBTB38, SMYD4, NCOA4, ZMYND8, KDM5A, ASH1L, HDAC2, ALKBH1, KDM1A, SETMAR, CBX5, CHD7, IDH2, RAD54L, SMYD2, SETD2, TTF2, TAF3, KDM4C, SMYD3, SMARCA1, KDM4A, SMYD5, TET2, NIPBL, HCFC2, SMC1A, SET, BRD8, KDM6A, EYA4, DNMT3A, PRDM15, SETD3, HELLS, EYA1, SIRT5, SIRT7, CARM1, SETD6, ALKBH3, ZBTB4, DNMT1, HDAC4, EP300, PPP4R3C, MBD4, UTY, SUV39H1, MECP2, MBD2, SIRT3, ERCC6, PRMT8, GATAD2B, KMT5A, TET1, PRDM16, TET3, CBX7, APOBEC1, PRMT7, CTCF, KDM5D, BRD4, UHRF1, ZMYM6, DUSP1, CHD2, EHMT2, SIRT4, CHD4, NCOA3, GTF3C1, EZH2, NCOA7, PRDM5, NSD1, KDM3A, PRDM11, KAT6B, PRMT2, KMT5B, TAF1, KAT5, JMJD1C, HDAC9, PRDM7, HDAC3, SETDB1, KDM4B, KMT2C, PRDM1, JMJD6, NCOA2, SETBP1, KAT6A, KDM1B, DNMT3B, CHD9, PHF2, KAT2A, PRMT1, GABRG1, PRDM14, SETD1A, BPTF, RAG2, MORF4L1, KDM2B, SIRT6, SIRT2, CHD6, PRDM6, MGMT, SMCHD1, SMARCA5, IDH1, SETD9, CHD3, KMT2A, PRDM12, HDAC8, CHD5, SETD5, KAT2B, PRMT9, SETDB2, HDAC1, SUZ12, PRDM4, DOT1L, PRDM9, HDAC10, CHD8, EYA2, GATAD2A, ZMYM3, TRRAP, SIRT1, KDM5C, FTO, BTAF1, MECOM, DNMT3L, TDG, HDAC7, MGA, KDM2A, EZH1, SRCAP, KDM4D, PPP4R3A, INO80, NCOA1, CREBBP, SUV39H2, PRMT3, HCFC1, HDAC6, PRDM8, NCOA5, EP400, EED, MBD3, HDAC5, SMARCA4, KAT8, TP53BP1, PRMT5, CLOCK, ZMYM5, SETD7, ATXN7, AICDA, NCOA6, KMT2E, DHX30, ZMYM4, ZMYM2, PCNA, CHD1, PHF8, SETD4, GLYATL1, SETD1B, PRDM2, EYA3
